Paper: PMC8912407
Gene lists read by software from the paper's tables and supplementary files (Rummagene). Names were converted to human gene symbols, whatever the organism studied; row order is not kept.

Column: polymers-14-00924.nxml--Composite
Caption: these input data and through the Box-Behnken design, the required experiments are extracted (see **Table 3**)  Process parameters values for the fifteen DOE experimentsC0C1C2C3C4C5C6C7C8
Genes (6): C2, C3, C4A, C5, C6, C7
